Paper: PMC6818154
Gene lists read by software from the paper's tables and supplementary files (Rummagene). Names were converted to human gene symbols, whatever the organism studied; row order is not kept.

Column: main.nxml--Gene
Genes (11): ASNS ATF5 CEBPG ENO3 IDH2 PC PCK2 PHGDH PSAT1 PSPH SESN2
